Paper: PMC8687121
Source: Rummagene, which extracts columns of genes from supplementary tables. Genes are given as human symbols even where the study used another organism, and not in the table's order.

Column: EMMM-13-e14167-s005.xlsx-Datasets_EV_3-Unnamed_1
Caption: showed increased and 23 decreased levels in COVID‐19 patients (Figs 2A and EV2A, Dataset **EV3**)  Dataset EV3  Click here for additional data file
Genes (36): ITIH2, LCAT, CALD1, ORM1, ITIH3, HRG, KLKB1, SERPINA4, ITIH4, C2, LGALS3BP, GSN, TF, AFM, ATRN, APOD, FN1, AHSG, APOA2, PGLYRP2, APOC1, SERPINA10, CAT, APOA4, CRISP3, PLTP, RBP1, GC, APOH, APOA1, SERPING1, F5, C4BPA, CD14, C9, SERPINA3

Column: EMMM-13-e14167-s002.xlsx-Datasets_EV_6-Unnamed_4
Caption: significant positively and 39 highly negatively correlated proteins (P‐value < 10−4; Fig 3C, Dataset **EV6**)  Dataset EV6  Click here for additional data file
Genes (64): SELL, SAA2, SAA1, APOA1, SERPING1, HBA1, PTGDS, PLTP, FN1, TF, AZGP1, ITIH1, HPX, ORM2, C9, C7, ITIH4, APOC3, CP, GC, AFM, APOH, SERPINA7, KLKB1, LGALS3BP, C2, KNG1, HRG, HPR, GPLD1, C1S, APOB, SERPINA1, LCAT, RBP4, ITIH2, FCN3, APOC1, SERPINA10, HP, AGT, PGLYRP2, CLU, HABP2, PON1, VTN, CD14, AHSG, CRP, SERPINA6, SERPINA3, CPN2, APOA4, HBB, C3, CALD1, FBLN1, CPN1, ATP1A4, SERPINA4, SELENOP, LBP, ITIH3, ORM1

Column: EMMM-13-e14167-s008.xlsx-Datasets_EV_9-Unnamed_39
Caption: SAA1, CD14, ORM1, ORM2, LBP, 13 different complement factors and LGALS3BP (Fig 4B, Dataset **EV9**)  Dataset EV9  Click here for additional data file
Genes (87): AFM, F10, PTGDS, BCHE, VTN, AZGP1, AGT, APOC1, CPN1, C1S, APOF, FN1, FETUB, LBP, SERPINA10, CRP, SERPINA7, C8G, AHSG, C2, HBB, GSN, SERPINA6, C9, APOH, SAA2, LGALS3BP, ITIH1, ORM2, SAA1, TTR, HPX, APOA4, GPLD1, ITIH3, FBLN1, TF, PROC, A2M, LRG1, RBP4, SELENOP, CLU, UGT8, ORM1, KNG1, C8B, FCN3, FCGBP, CPN2, CP, HP, PON1, F13B, PLG, APOA1, C4B, C6, SERPINA1, HBA1, SERPINA3, CPB2, SERPING1, CFB, C7, ITIH4, C8A, SERPINA4, C3, ITIH2, C1R, HABP2, C4A, ATP1A4, HRG, CD5L, HPR, SELL, CD14, VWF, PGLYRP2, LCAT, GC, PLTP, KLKB1, CLEC3B, APOC3

Column: EMMM-13-e14167-s006.xlsx-Datasets_EV_7-Unnamed_4
Caption: 5‐day intervals (Fig 3D). This resulted in 28 significantly regulated proteins (Fig 3D, Dataset **EV7**)  Dataset EV7  Click here for additional data file
Genes (69): C9, CD14, SERPINA10, SELL, FCGBP, A2M, MMRN1, ITIH2, AZGP1, RBP4, HPR, AGT, CRP, VTN, APOH, CD163, CPN2, HRG, ANPEP, ITIH1, PTGDS, CPB2, C2, FAM153A, SAA1, HPX, FCN3, BCHE, CLU, LGALS3BP, C8G, TTR, CD5L, APOC3, CFB, LBP, HBB, HBA1, ORM1, GSN, APOC1, APOA4, CALD1, PLG, C8A, ORM2, APOA1, FETUB, SERPINA3, C6, C8B, C4A, CP, FN1, GC, APOF, ITIH4, CPN1, AFM, PLTP, VWF, C4B, HP, SERPINA7, SERPINA4, CLEC3B, F13B, KNG1, PROC

Column: EMMM-13-e14167-s003.xlsx-Datasets_EV_5-Unnamed_1
Caption: were accompanied by 38 decreased and 44 increased proteins (Figs 3B and EV2C, Dataset **EV5**)  Dataset EV5  Click here for additional data file
Genes (59): HBB, FAM153A, ITIH1, C2, ORM1, FCN3, SERPINA1, SAA2, FETUB, C1R, UGT8, FCGBP, PROC, TTR, C8G, CA1, F10, GC, APOC1, FN1, GPLD1, CPN1, AZGP1, CFB, SERPINA3, ITIH2, CP, C7, C9, SERPINA6, CD14, C8A, RBP4, CD5L, AFM, LRG1, HRG, SERPINA4, CLEC3B, PTGDS, PROZ, APOH, VTN, C8B, CRISP3, SELL, SERPINA7, SAA1, CLU, LGALS3BP, LBP, C4B, CPB2, CRP, SERPING1, HBA1, ORM2, APOC3, HPX

Column: EMMM-13-e14167-s012.xlsx-Datasets_EV_10-Unnamed_523
Caption: highlighted 21 positively or negatively correlated groups of proteins and clinical chemistry parameters (Dataset **EV10**)  Dataset EV10  Click here for additional data file
Genes (349): COL6A3, SRGN, F11, SERPINA10, MASP2, FABP4, ORM2, H4C1, GP1BA, MIA3, PCYOX1, CEP164, PI16, APEH, C2, CFD, SPTAN1, ACTB, CDH5, ALDOB, IGLL5, FGG, PDIA4, HP, CST3, C8A, HBD, PCOLCE, HSP90AA1, NIN, HLA-C, HGFAC, SERPINA1, SOD3, PLCG2, APMAP, COL18A1, PGLYRP2, IGFALS, C6, A1BG, ANGPTL3, SPTA1, CD14, CLEC3B, PSMB1, TNXB, PPIL1, SELENOP, ECM1, TAGLN2, RNF111, NCF4, CD44, S100A9, TTR, RBP1, FGL1, MYH11, FITM1, APOC4, C5, APCS, APOH, GSN, CPN2, LUM, FGA, KIAA0319L, UCHL3, C3, PC, QSOX1, KPNB1, C1QB, PPBP, AMBP, ALB, SAA1, ALDOA, GAPDH, FCGR3A, STXBP5L, TRHDE, AGT, MYO1D, CLU, GCA, IGFBP3, CHRNB1, VCAM1, ZNF256, ITIH4, LCN2, PROCR, REG1A, SLC3A2, SDC1, MUC4, GLUD2, APOA4, COLEC11, CALR, GPC6, SERPINA7, CABIN1, F9, FAM162A, C4B, TFRC, ANPEP, PIGR, LDHA, SHBG, FN1, TXN, MBL2, TNC, CKM, ATRN, CD163, RBP4, TGFBI, C1RL, NCKIPSD, KNG1, HSP90B1, GDI2, SLC12A3, ATRNL1, ABCC2, SERPINB6, CNTN3, PLS1, GSTM4, PRG4, HPR, MMP2, GPLD1, HPX, ARHGAP1, SAA2, SERPINA3, HSPA5, TF, APOF, PRAP1, PLTP, B2M, FKBP4, SERPINF2, SPP1, HRG, PPIA, MMP9, PSG1, APOB, CFB, PCCA, APOL1, APOC3, CAT, VNN1, VSIG4, CHIT1, MYH14, ICAM2, BLK, APOA1, EXOC1, NEO1, SPTB, CRISP3, C9, CFL1, SERPINC1, GLUD1, PLCD1, CA2, MMRN1, GC, SERPIND1, GGH, MARCKS, ETFA, ZNF652, FLOT2, MANBA, CPS1, F13B, TIMP1, AFP, LGALS3BP, HSPG2, ADIPOQ, IGLL1, CD5L, PROZ, IL1RAP, ATP6V1A, RAB21, AFM, PRSS2, MEI1, SERPINA4, HBA1, PSMD2, PON3, CA1, TOR3A, PPA1, LRG1, FBLN1, C7, FETUB, ARSB, FCN2, PLG, LTF, IGFBP6, CDIN1, ORM1, LBP, RNASE4, PTPRF, LDHB, FCGBP, YWHAE, LRP2, PROS1, HBB, CLTC, COPE, KLKB1, CNDP1, PON1, C4A, DBH, LPA, F12, MASP1, CALD1, NRP2, PUS10, SELL, CRYAB, ENO1, LAMB2, C8G, C4BPA, ITIH3, ALDH1A1, RPL10, A2M, GPX3, TMSB4X, SNCA, FLII, CPB2, AHSG, FGFR2, TCP1, ERN1, SERPINF1, F5, TTN, ITIH2, F2, MPO, PRDX2, CPN1, CRYZ, KRT24, CRTAC1, RAN, APOD, CHGA, GPRC5C, FAM153A, FCN3, ALDH1A3, HADH, C1QC, SERPINA6, EIF4A1, BLVRB, ICAM1, APOC1, GBA1, BTD, CUBN, PEBP1, CLTCL1, ITIH1, PFN1, INTS4, HARS1, MB, LYZ, BCHE, CTSA, APOA2, RECK, RANBP2, CDHR2, PROC, LCAT, CHI3L1, PLEC, C1S, TMSB10, PRCC, VTN, UGT8, ATP1A4, LYVE1, PSMC6, C4BPB, C1QA, HABP2, PRG2, SERPING1, APOM, HEXA, FAH, VASN, PZP, APOE, FGB, C8B, CFH, CFI, LCP1, F7, AHNAK, AZGP1, HBG2, THBS1, SFTPB, F10, CP, C1R, VWF, KCTD12, CTSD, PTGDS, HSPA8, SERPINA5, ERLIN1

Column: EMMM-13-e14167-s014.xlsx-Datasets_EV_2-Unnamed_4
Caption: The dataset contained 71 clinically applied biomarkers for a wide range of indications (Dataset **EV2**)  Dataset EV2  Click here for additional data file
Genes (350): CHI3L1, MASP2, RNASE4, TXN, PLCG2, RBP4, ICAM2, LPA, CA2, TCP1, SERPINA3, MB, MEI1, F10, IGLL5, COL18A1, PRDX2, MYO1D, FABP4, COL6A3, GPLD1, C1QB, GPRC5C, APOA2, ADIPOQ, CLTCL1, PLS1, EXOC1, HSP90AA1, MPO, LYZ, SOD3, ZNF652, SPTAN1, NIN, TMSB10, ACTB, SFTPB, COPE, MANBA, SERPINF1, SDC1, ENO1, C1QC, LBP, ATRNL1, LDHB, FGB, TGFBI, FGA, GPC6, C1QA, LCAT, ITIH4, C1RL, CRTAC1, RAB21, FCN2, CFH, CABIN1, CPN2, CTSA, SERPINA1, C3, SNCA, FAM153A, C2, GBA1, UGT8, APMAP, VNN1, SERPINA5, HABP2, HSP90B1, CD14, C8A, PFN1, ORM2, SERPINB6, F12, NEO1, SERPINC1, PPA1, C7, CFB, F7, ATP6V1A, LCP1, S100A9, APOM, CUBN, ZNF256, C8G, COLEC11, PROCR, MYH14, ICAM1, C6, CPN1, FLII, TFRC, CFD, APOA4, TAGLN2, FETUB, TNXB, C4B, FBLN1, GGH, KLKB1, HPR, PRG2, F5, CDIN1, SPP1, GDI2, PC, PRAP1, MYH11, AFP, SERPINA4, HBD, ORM1, CRYAB, HRG, CRYZ, PRSS2, FITM1, FCGR3A, C4A, RAN, KIAA0319L, PTPRF, PLCD1, PROC, AFM, FAM162A, VASN, MUC4, HPX, HSPA8, ALB, PEBP1, CALD1, AGT, AZGP1, ECM1, MARCKS, AMBP, ARHGAP1, IGFBP3, IL1RAP, APOD, LCN2, MMP2, ITIH1, CST3, THBS1, RBP1, CHGA, PPIL1, APOL1, C5, GC, GPX3, HGFAC, CHIT1, CAT, ARSB, FN1, TNC, C4BPA, PCOLCE, APOC4, PRG4, TMSB4X, APOA1, PZP, CLU, CTSD, MMP9, NCF4, SERPING1, SRGN, MBL2, GSTM4, LTF, DBH, TTN, F13B, PSG1, ANPEP, TRHDE, FGFR2, GAPDH, F2, VWF, ALDOA, STXBP5L, PTGDS, PI16, TOR3A, SERPIND1, FGL1, CFL1, F11, ALDH1A1, FGG, CNDP1, SLC12A3, CRISP3, RPL10, APCS, PPBP, C4BPB, APOC3, CALR, PON3, CPB2, GLUD2, TF, PCCA, GLUD1, A2M, PLG, CPS1, KPNB1, TTR, VCAM1, BTD, C1R, GCA, CHRNB1, IGLL1, CLEC3B, HADH, SAA1, BLVRB, SAA2, MMRN1, CP, ANGPTL3, FCN3, FAH, C9, PROZ, HBG2, VSIG4, CA1, PDIA4, REG1A, YWHAE, APEH, HEXA, ABCC2, PROS1, LUM, PLEC, SHBG, TIMP1, RNF111, PCYOX1, APOE, INTS4, CDHR2, PSMD2, B2M, SERPINA10, SELL, FCGBP, PRCC, FLOT2, APOH, HBA1, CDH5, EIF4A1, ATRN, PUS10, ETFA, LYVE1, ERN1, GSN, APOC1, H4C1, SPTB, PPIA, CEP164, PON1, QSOX1, SERPINA7, KRT24, KNG1, PSMC6, CD5L, LRP2, CRP, A1BG, ITIH2, GP1BA, ERLIN1, NRP2, CNTN3, SLC3A2, HLA-C, SPTA1, LAMB2, ATP1A4, FKBP4, MASP1, RECK, PGLYRP2, NCKIPSD, HBB, F9, ALDOB, HSPG2, LGALS3BP, PIGR, MIA3, BLK, UCHL3, APOF, PSMB1, PLTP, CD44, LDHA, HSPA5, CLTC, CD163, IGFALS, LRG1, BCHE, CFI, HARS1, KCTD12, C8B, SERPINA6, SERPINF2, CKM, VTN, APOB, HP, IGFBP6, SELENOP, RANBP2, AHNAK, ITIH3, AHSG, C1S, ALDH1A3

Column: EMMM-13-e14167-s010.xlsx-Datasets_EV_11-Unnamed_3
Caption: with immunoglobulin regions was identified for the other SARS‐CoV‐2 antibody immunoassays (Fig EV5A–E, Dataset **EV11**)  Dataset EV11  Click here for additional data file
Genes (113): SERPIND1, HABP2, HRG, SERPINA6, SERPINA7, SERPINA4, IGFBP6, GCA, ORM2, RBP1, SHBG, FGA, F2, F9, CFB, SERPINA5, CRYAB, PPBP, SPTA1, VWF, UGT8, GPRC5C, CLEC3B, C7, RNF111, HGFAC, VTN, SERPINA3, A1BG, C2, SERPING1, ICAM1, AHSG, LPA, HBB, REG1A, NEO1, PRG4, FN1, AGT, ITIH4, ALB, PZP, CPN2, MBL2, FGB, HP, SERPINA1, FGG, PLG, RAN, ITIH2, PSG1, SERPINF2, SELENOP, ITIH3, APOM, FCGBP, PTPRF, SPTAN1, PROZ, CLTC, FBLN1, IGFBP3, IGFALS, GPX3, FCN3, HPX, CD14, APOC4, PLS1, CPN1, A2M, TOR3A, SELL, FCGR3A, HBA1, FETUB, PRCC, C4A, APOA2, C1QB, CPB2, C1QC, SERPINF1, CUBN, ORM1, APOH, ZNF652, MIA3, HSPG2, C3, HLA-C, C9, ITIH1, PON1, PGLYRP2, APOD, SDC1, C4B, CFD, LAMB2, GC, APOL1, COPE, F12, ABCC2, PSMC6, HPR, GBA1, CFH, GSN, GPLD1
